Gene lists read by software from the paper's tables and supplementary files (Rummagene). Names were converted to human gene symbols, whatever the organism studied; row order is not kept.

Genes (598): HRAS, CYB561, CYP3A7, IL1A, COX20, EPHX2, CYP4F22, CYP1B1, CLEC7A, AKAP13, MEFV, AGTR1, SLCO1B1, TLR2, VAV2, CYB5A, VCAM1, HLA-DRB1, APOC1, LYRM7, NDUFV1, HBG2, IL3, PCNA, UQCC2, MCL1, RASSF1, PLCD3, NFKB1, CYP2C8, IL6, OPA1, CSF2, C1QC, PON1, RPS27A, CCR8, IFI27, MMP9, STAT3, F3, COX8C, MYB, SCO1, HLA-B, PLCG1, UBE2C, CYP2J2, SOD2, ABL1, BGLAP, SDHB, BCL2L1, CYP11B2, CD44, HMOX1, GSTT1, CYP7B1, COX7C, HLA-DQB1, SMPD1, CTNNB1, CLU, CREB1, CYP2E1, RHOC, CYP2A13, ANXA5, ETS1, MMP1, CXCL6, TRMU, ABCC9, CASP7, TK2, EPHX1, POR, UQCRC2, RAF1, UQCR11, CYP17A1, NUDC, COX6B2, LCAT, CYBA, UQCRHL, COA6, PLAU, COX5A, KITLG, CLEC11A, CLEC3B, CYP4A22, CMC2, NOS2, CFLAR, TP53, CAV1, TACO1, CYB5B, SLC2A1, CCL5, KRT8, SKP2, ARHGEF2, PGR, TYR, PPARA, UQCR10, BAX, CXCL8, APOC3, CYP4A11, CYP7A1, PNLIP, HSPG2, FANCA, BDNF, ESR1, TXN, IFNB1, CTRC, APAF1, DGAT1, CYBC1, MX1, AGT, VEGFC, CASR, CYP19A1, LCK, PLA2G4A, HSPB1, CYP11A1, IL1R1, CASP1, PSEN1, SHC1, ABCC4, NLRP1, CYP26C1, CYP8B1, VEGFA, CYP21A2, FAS, EDN1, CYP2W1, CYP27C1, CAT, BCL2L11, PET100, CXCR4, MT-ND5, ADIPOQ, AFP, COX14, MTOR, TERT, ICAM1, CYP2B6, POLG, CMC1, EPO, CYB561D1, F10, FGF2, BCS1L, TGM2, ITGB1, FANCD2, FDX1, XDH, CD96, E2F1, KCNJ11, IL2RA, CCR1, CYP11B1, POLR1C, SRC, PLA2G2A, GBA1, BMP6, POLG2, CDK1, PDGFRB, KRAS, FA2H, CYP4X1, TBXAS1, CYP2C18, CDKN1A, ATP5MC3, YARS2, BCL2, NFKBIA, DGKQ, HNF1A, CYP20A1, NFIC, CCNB1, RYR1, LIPG, PRKCB, AHR, PLA2G6, NQO1, HCCS, FGFR2, CFTR, CTSC, UQCRFS1, NR1I3, AGK, HSPA4, IGF1R, PTGS2, COX15, CYP4F12, CYB5D1, ERCC6, TGFA, IL4, CEBPA, SPP1, KIT, PDGFB, CYB561A3, PRKCA, STAT1, CYP4B1, CYP4Z1, RB1, BRAF, IFNG, SDHC, COX11, CCND1, PTPA, PIK3CA, OLR1, TGFBR1, GCK, COX8A, EP300, JAK1, PARP1, PLCB4, TTR, FASLG, ABCG2, CTSD, LDHD, PUS1, CSF1, NDUFB8, CYBB, ABCC1, PRKCD, CACNA1C, BIRC3, PTPRC, HIF1A, APOC2, CYB5R3, MET, AR, GZMB, ESR2, BID, UQCRC1, CYP46A1, MT-ND1, APP, CRP, COX6A2, HTR2A, CCL13, CCL11, SERPINE1, ERCC1, COX19, SURF1, CYP2D7, CYP39A1, BRCA1, IL2, HFE, PPIG, G6PD, MIF, CYP2C19, NPC2, LEP, LDLR, FYN, CD36, LIPC, SFTPB, CDH1, CYP27A1, PET117, IGF1, BAK1, HLA-A, COMT, CXCL2, IL1RN, SCARB1, ERBB2, SERPINC1, CYP4F2, MUC1, CYP2F1, TTC19, MB, ABCC8, UCHL1, DDX3X, CYB5R5, LYN, COX16, BAD, TNFSF10, OXA1L, F5, ARAF, PTK2, ATP5F1A, FASTKD2, CCL2, LPL, PTEN, PSAP, COA1, NCAPH2, ABCC3, COX10, CXCR2, CST3, CXCL10, CCL24, SYK, CDKN1B, SP1, MBL2, NCF4, COX4I2, CYP4F11, COA3, TF, UQCC1, CEL, MT-CO3, GSTM1, BMP1, PDGFRA, COX7A2L, CCL8, UQCRQ, BECN1, CYP2S1, COX18, MTHFR, PRKCZ, CYP2D6, EGFR, JUN, BRCA2, POMGNT2, CXCL1, TNFRSF1A, NTRK1, COX17, CDK2, CHUK, MAP2K4, PRTN3, TWNK, MPO, CCR3, SNCA, TLR4, CYP3A5, CYC1, TRPC1, VAV3, POMC, NOS3, SCO2, PLCE1, CASP8, PROC, CSK, CD4, TYMP, CASP9, MAPK3, AKT1, NR1H2, ATP5MC1, BIRC5, APOE, UQCC3, FANCC, IGF2, MMP2, CD40, VDR, CETP, RAD51, F2, NOS1, SFTPC, INSR, GPT, RACK1, CMC4, CDK4, RET, CYP26B1, LMNA, XIAP, CALCA, MYC, JAK2, PIK3CG, PROS1, COX6C, UBC, CYB5R2, COX7B, MYBPC1, PRKD1, ABCC2, HMGCR, VWF, PPARG, EGR1, CYP2C9, RRM2B, APOA5, COA8, COA4, ERCC2, FANCF, HBB, CASP2, ABCB1, IRS1, CYP2U1, COX7B2, CD40LG, UCP3, FOS, CYP4V2, GGT1, CYP24A1, FLT4, UQCRH, CREBBP, CCL27, CXCL14, PRNP, MAP2K1, IL18, CYP1A1, SLC25A4, CCL3, CYP27B1, AOPEP, BMPR1B, ADRB2, GH1, ALDH2, PIK3R1, IL1B, ABCA1, EIF2AK2, CYP2A6, NR3C2, NCF2, ABCC6, TRPC6, XPC, SST, TGFB1, CDKN3, NAT2, KDR, NR2C2, MT-ATP6, MDM2, AIFM1, IFNL3, NR3C1, TNF, PRKCE, MT-CYB, ROCK1, ATM, IFNA1, CCR5, DDIT3, NR1I2, MAPK8, COX4I1, IRF3, CYP51A1, PTGIS, PPIC, SOD1, CYB5R1, NCF1, PTK2B, COA7, CYP2R1, GSTP1, LRPPRC, CYBRD1, PRKCI, CYP2A7, PRKN, CYB561D2, CTLA4, MKI67, HGF, RAC1, PRKCSH, CYB5R4, THBD, CYP3A43, CYCS, LDHC, CCR7, DIABLO, COXFA4, CXCR3, IL6R, COX7A2, KRT18, ETHE1, COA5, COX6A1, LIPE, CYP26A1, CTSB, CDC20, MAPK14, UGT1A1, CYP4F3, ALB, COX6B1, UQCRB, NPM1, VKORC1, MAPK1, EGF, MT-CO1, INS, CYP1A2, CXCL12, GAPDH, MT-CO2, HSP90AA1, IL10, CASP3, LOC107984365, ACE, SLC17A5, CSF3, PRKCG, UCHL3, CYB5D2, PLEKHG5, PRKCH, COX5B, PTPN11, NLRP3, CCNC, CYP4F8, FGFR1, CYP3A4, APC, ABCC5, HNF4A, DRD2, MAPK10, NFE2L2, PLCH1, MAPK9, YARS1, CEBPB, APOA1, CENPC, COX7A1, APOB, QDPR
Column: Table1.xlsx-Sheet1-Table_1_781_cytochrome_c-related_genes

Genes (13): FLT4, PLAU, ABCC9, CETP, TK2, CLEC11A, VWF, CYP2A7, HGF, LDHC, TRPC1, CYP2A6, GZMB
Column: Table5.xlsx-Sheet1-Unnamed_0

Paper: PMC12375475
